Paper: PMC4416014
Gene lists read by software from the paper's tables and supplementary files (Rummagene). Names were converted to human gene symbols, whatever the organism studied; row order is not kept.

Column: pone.0125585.s010.xls-b_-Genes-Symbol
Caption: Supplementary data of real drug-target heterogeneous network and molecular network of Buchang naoxintong capsule (BNC).(a). FDA-approved drugs of drug-target heterogeneous network. (b). Drug targets of drug-target network. (c). 88 disease clusters of drug-target network. (d). Molecular network of Buchang naoxintong capsule (BNC).(XLS)  Click here for additional data file
Genes (614): AR, PGR, GPT, CACNA1H, CHRNB2, GABRR3, FASN, MTNR1A, SLC7A8, PDE4A, POLE, PCSK9, EDNRB, RXRG, ALDH2, ERBB2, CD40LG, SERPINA10, ATIC, PDE5A, TNNC1, GRID2, GRIK5, GABRA2, NR5A1, SNCA, GABRA5, NEUROD1, IRS2, CHRM1, ABCC8, PSEN1, APOB, UCHL1, RBBP8, KCNMA1, SOAT2, ITGAL, GABRG1, PLOD3, METAP2, YARS2, AASS, FDPS, PRKCA, CACNA1A, CHRM4, HMGCR, ADRA1A, IKBKB, BCAT2, KRT7, CHAT, ENPP1, BCL2, CALR, ADRA2A, GBA1, TMLHE, LHB, MAOB, CDC73, BUB1B, HBB, P2RY12, PTGER2, TSHB, ACE, RARA, CTNS, EARS2, PTPRE, CHRNB3, SERPINC1, ASMT, HPD, HTR1A, TAAR6, DLG5, HBA1, ZMYM2, LEPR, RB1, RXRB, OPTN, LEP, GPT2, GRIN2B, ADORA2B, ATP1A1, NR4A2, GRM3, TH, LMNA, KCNJ5, ENPEP, SPTLC1, NFS1, PTEN, NR3C2, IRS1, WAS, GMPS, MTR, CA4, CXCR1, ABCA1, MBL2, MUTYH, IARS1, MAP2, PTGS1, MTHFR, LIPF, DRD4, PIK3CA, TLR9, PTGER4, OPA1, DRD5, CHRNA10, GRIK3, GRIN2D, PINK1, GRM1, GCK, PDE7B, MECP2, CHRM5, PNLIP, BCL10, RNASE1, AXIN2, SNCAIP, GAA, GABRE, PSAP, DPP4, GRIN1, ADORA1, PTGR2, BCHE, GLUD1, MMUT, GRIN2A, GABRB2, HNF1A, IRF1, TNFRSF10B, MAPK3, SLC25A18, PTGS2, CD3G, MYL2, AGRP, HTR2C, CHRNA6, CA12, POLA1, PLOD2, SCN10A, AQP1, GRM5, BHMT2, PRPH, ACSL4, GOT2, HTR1F, SLC3A1, P3H2, IGF1R, MTNR1B, SLC2A2, SLC1A6, RRM1, MEF2A, HTR2A, YARS1, PARK7, PRKAG2, ALKBH3, AARS2, ATP6V1A, PTGIR, PLA2G2E, TGFBR2, GABBR2, SLC6A3, ADORA2A, CALY, TCAP, PAX6, HSPB1, BRCA2, PDE4D, MGAM, GUCY1A2, MTRR, PROS1, HRH1, CA5A, TP53, GCGR, GLUL, CASP10, AKR1B1, ING1, CHD7, NRAS, PPARA, STK11, PTPRJ, CFTR, LDLRAP1, LCT, POLE3, SLC1A7, GRM4, SLC25A4, MYBPC3, SLC6A2, IGF2, GGPS1, CACNA1C, SRC, HNF4A, SLC1A2, NR1I2, COMT, KDM5D, GABRQ, GRIA1, ASNS, KCNJ1, AGXT2, FOLR3, GABRD, ALDH18A1, LGI1, LGSN, PTPN22, GABRA1, DLG4, HTR1D, S100P, CA14, DCTN1, UNG, DHFR, DBH, MAPT, CA1, NOD2, MXI1, BDNF, FAH, F10, SLC1A1, PLG, IARS2, HTR7, EPHB2, SCNN1D, SLC25A6, SCN4A, OPRK1, CDKN2A, LHCGR, P4HTM, DRD2, GABRA4, BUB1, GRIK2, SCNN1A, INS, FKBP5, MC3R, TARS1, CHRNA2, EP300, ABAT, EDNRA, EGLN2, PTPN4, ELANE, PAM, UGCG, VDR, GAD2, BRAF, SLC25A22, MMACHC, ESRRG, SELP, SOD1, PLAT, BBOX1, MAP4, NOS2, CSF1R, AHR, PPP1R17, APC, NQO2, AKT2, TPM1, OGFOD2, MAD1L1, POMC, CLINT1, OPLAH, HTR1E, PON2, CAV3, VHL, RARG, SCN1A, PNP, OPRM1, CHRNA9, GLO1, NAGS, GCLC, TAT, MME, TOP2A, CHRNA3, SERPING1, PTPN1, AARS1, MCC, RARB, LIG1, GABRB3, GABRB1, ITM2B, SLC1A4, AKR1C3, FXYD2, CACNA1G, IFNGR1, GABRR2, PTGIS, SLC12A2, LRRK2, PTPRC, GCLM, THNSL1, SLC2A4, GRIK1, BHMT, PSAT1, MPO, THRA, SLC7A11, ACSL6, GRIN3A, ACADSB, GABRA6, ADRB3, GRID1, ADRB2, ITGB2, THRB, PLOD1, POLE4, CIITA, KCNJ8, CACNA1F, MAPK8IP1, VAPB, PTGFR, GRIA2, DRD1, PTGER1, EGLN1, AVPR2, CBFB, CHRM3, PHYH, PIK3R2, PTGER3, EPRS1, PPARG, ESR1, RYR1, HTR2B, SLC18A2, PRKAA1, SLC7A9, FOLR2, PMS1, GOT1, MC4R, SCNN1B, ABCB11, PRKN, HTR6, GLUD2, KCNJ11, MTTP, FOLH1, HTR3A, PTPRS, SNCB, TTN, SLC1A3, RRM2B, GSTA2, NTRK2, MAOA, TERT, HRH2, DCC, TNNT2, SIGMAR1, HSPB8, GABBR1, ANPEP, INSR, MEN1, TBP, CA2, NPR1, RNASEL, NR0B2, KYAT3, AVP, NEFH, TOP2B, DMD, PLA2G2A, ICAM1, MMP12, HNMT, ADRA1D, FOXP3, RNF6, NGF, FCGR3A, CHRNB4, GHRL, KRAS, PDE4C, GLS, ADRA1B, AGXT, CTLA4, FTCD, PFAS, CD3E, NADSYN1, MLH1, PPARD, GRM8, GRIK4, SQSTM1, TPO, KCNQ2, PTPN12, EGFR, SDHB, PON1, AADAT, F9, HRAS, ACHE, CMPK1, CACNA1I, GLS2, F8, BCAT1, MSH6, KCNQ3, TARS2, TSPO, CA7, KL, TYMS, PMS2, FGFR3, CACNA1D, HTR1B, RRM2, FLCN, FAS, DNPEP, ADRB1, SLC12A4, IFNG, AVPR1B, GRIN2C, DRD3, ACVR1B, SLC36A1, APP, P3H1, GABRG3, MSH2, SMAD4, HDAC2, PDE7A, CHRM2, GNRHR, LDLR, MYLK2, VKORC1, FCGR1A, PIK3R3, GABRR1, SLC6A4, SLC23A1, RXRA, PCSK1, BMPR2, EPX, ALOX5AP, ALKBH2, CHRNA7, GRIA3, ALOX5, GFI1, MLH3, DES, GGCX, TSHR, PDE3A, AICDA, SERPINA1, SCNN1G, EGLN3, VEGFA, SCN5A, SLC12A3, MMAA, MMP3, DDC, ADRA2C, GRIA4, CHRNA4, MYOC, SERPINI1, P4HA1, ANXA1, LIG3, CHRNA5, NPC1L1, TNNI3, KLF6, AVPR1A, GRM7, PAX8, NR3C1, P3H3, SLC25A5, CA3, TNF, MAPK1, SLC12A5, GAMT, GRM2, DISC1, TEK, ADORA3, ADRA2B, FPGS, CTNNB1, PIK3R1, ACAT1, GABRP, TNFRSF11A, GRIN3B, MMP2, WWOX, PRSS1, PDE4B, SCN2A, ACTC1, KYNU, CHEK2, OPRD1, CHRFAM7A, SOAT1, HNF1B, POLE2, ABCC9, SLC12A1, BAX, CD36, APOA2, GSR, GABRA3, PDX1, CDKL5, CA9, KCNH2, CALM1, RORB, GART, TUBB1, ALPG, ESR2, PRNP, MYH7, CASR, NDUFV2, CCND1, OGFOD1, SUMO4, CACNA1S, GABRG2, GAD1, HRH4, CD40

Column: pone.0125585.s010.xls-d_-BNC_network-Interactor_A
Genes (565): RPS6KA1, COMT, CASP1, DUSP4, RARA, NFYA, SNAPC5, TYR, KIF20B, MYC, FABP1, F8, NRIP1, CREM, PRDX3, LANCL1, TXN, KLK3, IFNG, RRAGA, CES1, VEGFA, PSMB5, AQP3, GFAP, ATP2A2, MAPT, SRP54, MAFF, SEPTIN11, LRP5, SERPINC1, CREBBP, CX3CR1, TNF, F9, PDCD10, PLOD2, ADRA1B, MTHFD1, ALB, NAMPT, UBE2C, PRAME, HSPA1B, DCK, LMNB1, AHSG, CTF1, IFIT1, PTGR1, SDC2, CCL2, DUSP5, TGFB1, BID, BCL2, RXRA, IRF2BP1, ABCA6, KRT5, DSG3, DIABLO, AR, PTEN, FGF1, ETS2, SOD2, MAP2K1, HNRNPA3, BCL2L1, HERC5, MYBL2, ME1, POR, BRCA1, CYCS, SREBF2, FGF5, TLR2, POLM, HMBS, PRDM5, JUN, PPARD, SOD1, TP53, AKR1C1, HRAS, MAFK, NFKBIB, NFE2L1, EVI2A, TNFAIP3, EGR1, PDAP1, PPARG, MT1X, NEDD9, GABPA, E2F5, ABL2, NUP88, STAT3, MAPK1, RPL27A, CDK4, FTH1, NR0B2, CYP2C9, NCOA2, PARP4, GSR, PRPF6, PSMD2, CDKN1A, TRIM16, MKI67, TOP2A, IL1A, PTK2, GPX2, ADM, CALCOCO2, PCYT1A, VCAM1, F2R, BMPR2, PPP2R5E, XIAP, HSPE1, CXCR4, CDK6, ALAS2, CNOT2, ENO1, CST3, DNMT3B, F13A1, MMP1, ABAT, PTGS2, CKB, RB1, CAT, FAS, DHCR24, INSIG1, GNS, TAF7, CHEK1, BAK1, RHOC, MAPK9, MDM2, GRB2, FLT4, BIRC2, GRM7, CDK2, PTPRK, FGA, PSEN2, RHOB, GSK3B, NPY, GALK1, PPARGC1A, MT-ND4, PRSS23, NOX4, SNCA, SLC7A11, UGT1A1, ADH5, CYP2C19, IFIT2, B2M, CASP2, PRKCD, XBP1, HDAC1, CDK1, TOB1, FOS, ELL2, CRKL, GNAI3, IGFBP3, BUB1B, NFE2, HMGCR, MCL1, IL1B, CASP7, KRT18, ALDH2, CLK2, LIPE, GADD45A, DYNLRB1, GUCY1A1, ATP5F1B, RAC1, ALS2, CCR7, MYL1, GSTA1, TARDBP, ESR2, FABP3, IGF1R, BAZ1A, RRM2B, NFKB1, CLU, CTNNB1, MAL2, ABCC5, FTL, NES, NR1H3, CYC1, STAT1, PRDX5, SLC16A1, NFKBIA, CYP3A4, E2F1, MET, ITGA11, SRXN1, MMP7, HEY1, PCNA, ABCG5, APOA1, CHN1, AHR, SMAD3, SLC22A11, CYP1A2, PDZK1, GABRA4, NR2F1, GABRG2, RBBP8, MIPEP, DNAJB11, MMP9, BUB1, CXCL12, E2F6, ESR1, CSF2, GZMK, GATA1, APOC1, SLC2A1, ITGB1, ADD2, MFN1, PAK4, HES1, MTOR, CCR5, ASNS, PLK4, HMOX1, TNFRSF10A, ING3, FGFR2, CHRNA4, NQO1, MAN1A2, MGMT, HFE, KLF10, ESRRA, CRP, NFE2L2, PDGFRA, CXCL1, PROC, TJP1, SLC38A2, MAPK8, TXN2, FGR, PLAT, CYP11A1, ARHGAP17, MAP2K2, VCP, ARHGDIA, IL5, FCGR2B, TFRC, CALCRL, CDKN2A, COL7A1, PICALM, PIM1, DDX3X, CCL5, E2F2, RAP1A, BMP6, TFAP4, GSTP1, GRB7, TRAF1, GCLC, MAFG, S100B, CREB1, KLF6, HMGB1, FDPS, VRK2, SERPINE1, POLB, FBN2, PRKCA, RPS6KB1, HGF, EPAS1, AKR1B1, ACLY, IRS1, CXCL8, TERF2, KIF2C, LEP, SP2, RAD9A, NCOA1, RELB, MAP3K8, PF4, CCNE1, RAB5A, ERF, GNAS, GRN, NOTCH1, DNMT1, INPPL1, CCNA2, INS, CST6, PRKCZ, CASP8, MARK4, FGFR4, BACE1, FBN1, AFP, PARP1, CHAT, FOXA1, COL6A1, ENC1, NINL, DLGAP5, VTN, APOC3, HLA-B, NR3C1, ACACB, ID2, SPRY2, ITGAX, SMAD2, G6PD, KCNA5, PGR, PRNP, CFTR, CCN2, PNN, BAX, PLD1, PLAUR, E2F3, TNFSF10, RASGRP1, ADAP2, ABCB4, NR1H2, EGFR, SLC8A1, TTN, MMP2, ITGA6, TRIB1, CDC42, DUSP6, CYP2E1, SELE, JUND, CCND1, DOCK3, CR1, EGF, NAA10, F2RL1, TMEM97, FOSL2, IKBKB, SRSF1, HSPA5, APAF1, PMAIP1, MCTS1, AGT, ZFP36, DENND5A, AKT1, MARCHF1, PRKDC, KPNA4, TNFRSF21, VDR, ATM, GABRB3, RAD23A, GBA1, STK39, CXCR3, GABRA2, SIRT1, POLD1, MAP3K1, HIF1A, CAV1, SAT1, PLD2, ATR, NOTCH3, TAS1R2, HNF4A, CHRNA7, ABCA1, ASS1, ATP6V1E1, CYP2A6, SCAND1, ARL4C, E2F4, PELI1, TNFRSF10B, BIRC5, RELA, MAP1LC3B, SULT1A3, NOS3, BTG1, ERCC1, REPIN1, FGF2, HPRT1, FGF7, ICAM1, CEBPD, GABBR1, PECAM1, HNRNPH2, DUSP1, COL1A1, MX1, GABRA1, DNAJB9, HMGCS1, PGD, DDIT3, CCL3, BIRC3, F2, GBE1, CGA, DOCK2, FASN, RHOA, DCP1A, PTGDS, LDLR, APOB, PLK1, CYP2D6, MXD1, IL13, ESRRG, CASP3, GLRX, CPT1A, DKC1, PAICS, FGF10, IL2, ACADVL, ENO3, IFI27, CDCA8, IL2RB, UBE2D1, TK1, APP, CDKN1B, UCHL1, DMTN, C3, MYB, MAPK14, NDUFV1, FGF4, TOP1, HEY2, GATA2, RAB8B, ALPP, PRDX1, LYN, HTRA2, ESRRB, STAT5B, CEBPA, GAD1, ABCB1, IL4, ITGAM, HSPB1, PNRC1, CHUK, DAZAP1, F11R, SCD, FASLG, TLR4, NCF1, FGFR1, GH1, BCL2A1, NKX3-1, MT2A, CTSL, H2AX, IL7R, MAPK3, LRP1, BLCAP, ABL1, SESN2, NCF2, SCG5, LMCD1, PPARA, RGS19, FBXW2, BCR, APCS, FCGR2A, PLAU, IFIT3, AGER

Column: pone.0125585.s010.xls-d_-BNC_network-Interactor_B
Genes (977): CHAT, IL7R, RPL27A, PLAT, TFF1, ARHGAP9, STAT3, EGR3, CCNA2, CDC25B, TLR4, UGT2B15, HIF1A, CHN1, TGFB1I1, NFYA, INS, LMNB1, SRSF1, PRDX1, SDC2, HMOX1, VTN, ADK, ZC3HAV1, DCK, G6PD, CHRNA10, MAPK1, SLC22A7, TAAR5, CST6, CYP2D6, NBPF10, TAS1R3, C5, PARP1, PDE4B, GSTA1, BCAP29, EDN1, PPP1R10, FMO5, PLAU, MAPT, HAVCR1, F11R, KLF6, PDE3B, PDCD10, SREBF2, RHOC, ESRRB, IL2, CHRNA7, MET, CALU, CR1, NDUFB2, CCR7, DNAJB11, HRG, DDIT4, ABCB4, ACHE, SLC14A1, SNX24, H2AX, VNN1, XPC, UGT1A6, CXCR4, IL6, AHR, NINL, E2F6, MT1A, GSR, MPO, VCAM1, GADD45A, CHDH, SLC2A2, CCR5, CCL13, LDLR, ACOT2, KPNA4, VCP, BUB1B, GSTP1, CASP8, CYGB, TLR2, ATP6V1E1, HLA-B, MRPL35, COPS2, GFAP, CDC42, KCNJ2, HPSE, COL1A1, CYP2C9, RETN, BNIP3, TP53I3, ALDH3A2, PPARG, SMAD3, ALOX15, ARHGAP23, CALCRL, ATP11A, OLFML3, NCF2, LAMP3, AKR1C1, HMGCS1, HEATR5B, MGP, LCAT, TP63, BIRC3, BCHE, GAD1, MYB, NR1H3, SLC6A13, CYCS, CSF2, APOM, PROC, COLEC12, NAA10, SLC2A7, SP2, ELOVL6, IL4, F2RL1, GTF3C4, IFIT3, CYP27A1, BIRC5, UGT1A10, ISG20, PPARGC1A, CTH, FASN, MAPKAPK5, THNSL2, SOD1, TNFRSF10A, PTPRCAP, CHRNB2, CYP2E1, HRH1, UBE2D1, CCDC34, ATP6V0D2, TYK2, ING3, SLC39A4, ICAM1, EGF, IFRD2, COL7A1, FTH1, SLC22A16, F9, EPAS1, ACACB, WFDC2, LRP5, ATP6V0B, E2F5, ESR2, FOS, NR2F1, SERPINE1, GABBR1, PCYT1A, STAT5B, CRP, SERPINC1, CD40LG, MYC, ALDH1A2, FMO3, PLK1, DNMT3B, RRAGA, GATA2, TOP2A, SEPHS2, HDAC3, B2M, ARHGAP17, ZNF442, AR, IGFBP4, ABCC1, SRP54, SIRT1, CCL3, RXRA, USP18, DNMT1, CASP1, NOTCH3, SLC7A7, IFNGR2, SMAD2, ABCC3, GABRB3, STK32A, MAN1A2, BCL2L1, MGMT, MT1H, MS4A6A, SLC35D2, MAPK14, LMCD1, GALK1, DGKZ, DKC1, PRKAA2, SELP, CYP2B6, IRS1, MKI67, PGR, ALS2, GLRA1, IDI1, CFTR, TMEM97, CD33, PANX2, CD86, CDKN1A, CDK2, DYRK4, STAR, NEDD9, CLDN1, CTF1, PTGS2, DIO2, KIF2C, DHCR7, HRAS, PAK4, PNRC1, SULT1A2, HSP90B1, ADH5, FGF19, SLAMF1, NUP88, NFE2L1, CYC1, MMP9, ME1, ACSL1, FGA, GABRA2, GCLM, APOA4, POLM, BAMBI, SLCO1B1, MAP2K1, PPARD, CCL3L1, SEPTIN11, HNRNPLL, XRCC4, CEBPD, S100B, SMARCA1, BHMT, CYP11B1, HDAC1, PDAP1, CLU, BID, MFN1, FLRT2, MRRF, TXNRD2, CDK4, TJP1, PSMD2, PDZK1, IL1R2, ALDH1A3, HFE, MYBL2, BAX, CHRNA5, GZMK, HES1, CXCL2, SELE, PTGR1, AFP, PPP2R5E, EBAG9, HPRT1, GABRA1, TRIB1, TCFL5, ALPP, MAFK, TIMP1, ASIC3, GABPA, CDCA8, FGFR2, PTPRK, E2F3, CNOT2, LRP8, DUSP4, FDPS, TOB1, PPP1R16B, PRNP, CX3CR1, ABCG1, RPS6KA5, SLC12A6, TPT1, AGT, ARHGDIA, BCKDHB, GRM7, CYP2A13, KLRF1, CA1, FBXW2, MTOR, FCGR2C, KHK, PDGFRA, EPHA1, GRB7, STK24, TPD52L1, CYP1A2, DDIT3, MAPK9, TP53I11, CST3, PER2, ERCC1, ABCC5, BCLAF1, CHST3, PLK4, BRCA1, RPS6KB1, TFAP4, PRDX3, FMN2, PRAME, PRPF6, CPT1A, KCNG2, RASGRP1, MAP2K2, APOB, FCGR2A, HMBS, BIRC2, PDLIM2, GSTA2, SULT1A1, GSTM1, F8, MCL1, HSPB1, CSF3, GCG, LRP1, CREM, ZCCHC2, PF4, NR1I2, SCD, PRKCZ, GREB1, XBP1, CEACAM6, ALDH2, DUSP5, BMPR2, ATM, SFRP1, DMTN, CD274, CFLAR, PTGDR, CYP1B1, NCOA2, PEMT, TXN2, ALAS2, STAT1, CA2, KIF15, SOD3, F2R, FAS, ZNF639, HCAR2, CAP2, GABRG2, DYNLRB1, CCNE1, LRP12, MT-ND4, NOS3, STAU2, SELL, TPO, ESRRG, KLK3, CYP4F3, CDK6, NR3C1, ASCL2, CXCR3, HSPA1B, PRKCA, PCSK7, MYOM2, MAOB, FBN2, RPS6KA3, MAFF, HMGB1, TGIF1, AIFM1, FTL, ATP2A2, FGF4, MAFG, GPR21, PSMB5, NOX4, FBN1, SLC16A10, MDM2, CCL5, ENO1, FDFT1, TYR, IRF2BP1, CD44, MAGIX, CCL4, ALPL, CHRNA4, TNFRSF10B, TNFAIP6, AKR1C3, PAICS, SLC13A3, DLGAP5, MMP7, APCS, ALB, CYP21A2, MYL1, LHFPL6, CKB, TTN, SGPP1, ABCA1, BCR, BHLHE40, SQLE, CYP46A1, FGFR1, ABCC4, APP, SLC6A1, FASLG, RNF149, AKT1, IFNG, PLPP6, SHBG, MAP3K8, BMP6, UGT1A8, FGR, KIF23, PARG, AHSG, BLCAP, ESRRA, RHOB, SGCD, SIK1, VEGFA, IL10, NFKB1, REN, FLT4, ABCG5, ENC1, TBXA2R, ATP6V0A2, TUFT1, UGT2B17, ELMO2, SAT1, FGFR4, XDH, FBXO9, ESPN, KRT5, CDKN2A, PAG1, MAP1LC3B, SRD5A2, SLC12A2, TXN, CALCOCO2, CEBPA, SLC26A7, FECH, TACR3, IPCEF1, STS, CAV3, ZBTB17, MIPEP, UCHL1, DPYSL4, SLC2A1, SLC8A1, PTX3, IL1A, TNFSF10, E2F1, VRK2, PRDM5, PRDX5, FABP3, SFXN4, SNCA, GABRA5, ADORA2A, CXCL8, EPO, SLC22A9, ALPG, DUSP11, APOC1, PMAIP1, HNF4A, FADS2, CCR2, NR1H4, CGA, ADIPOQ, KIF20B, HNRNPA3, CYP7A1, TP53, GYPB, FOXA1, DAP, UGT1A7, SNAPC5, HSPA5, MARK4, LYN, CYP2C19, RAD51C, NOTCH1, RAB8B, MSR1, IL1B, ITGA11, GATA1, MAL2, BCL6, FGF5, CASP9, CCN2, APOC3, TEK, IFIT2, EGFR, CYP11A1, NDUFV1, ELL2, HBB, GPX3, ABCA6, ASS1, RAD23A, SLC2A9, SLC2A4, DNAJB9, PNPLA6, HNRNPH2, GPX2, TRPV3, KCNA5, SOD2, GRB2, ZNF506, CYP51A1, ENPP7, MAPK8, SUFU, SLC16A1, PSEN2, POR, PPM1D, IGFBP3, NRIP1, GABRB1, CCND1, IL21R, PCNA, PTGER3, UGDH, GCLC, ID2, UGCG, RPS6KA2, SLC38A2, FILIP1L, LIPE, PTGS1, PLOD2, CRKL, RAC1, GABRB2, ABCG8, HIVEP2, TARDBP, SC5D, CCL2, EVI2A, TERF2, HERC5, PIGV, CRIM1, MXD1, SLC22A6, GRN, ABAT, DOCK3, PNMA1, UGP2, SLC22A5, TK1, PTK2, CYP2A6, STK39, MMP2, SCAND1, PPBP, NFAT5, COL6A1, SRXN1, AQP3, LEP, GLRX, AGER, KIF20A, MRPL49, RBBP8, HTATIP2, SLC6A11, GPX4, MT2A, KRIT1, GNAI3, VDR, SCN4A, CDK1, IBSP, HEY1, BUB1, ABCB1, MMP1, HEY2, PIK3CD, COX7A2L, HSD3B2, CYP1A1, NFIB, F2, ATP7B, MGST1, SCG5, CCL27, ITGA6, OR51E2, E2F2, LTA, GNAS, TERT, ATR, ETS2, DIABLO, TFRC, TNFAIP3, CREB1, TRPA1, UGT1A9, RAP1A, RPS6KA1, TAS1R2, ITGB1, NCOA1, IFI44L, UBE2C, GBA1, NQO1, UNG, PTEN, CPT2, GABRE, SFTPA1, EMB, NR1I3, HAS1, ADRA1B, CCL19, ABL2, SULT1C2, SESN2, CD36, MCTS1, GABBR2, PPFIBP1, SLC2A13, TRAF1, FOSL2, STC1, NPY, ID3, POU4F2, BACE1, CLK2, TACR1, CASP7, POLD1, DCP1A, SLC2A11, PHLDA2, DDX3X, PLAUR, FZD2, HSPE1, EI24, RTN4RL1, IL13, DUSP1, MARCHF1, E2F4, REPIN1, GBE1, GABRA6, AKR1B1, TYRP1, SLC22A11, NCF1, PRKCD, SLC2A5, SULT1A3, NFKBIA, CX3CL1, FOSL1, UGT1A1, RPS6KB2, RAB9A, HTRA2, MAP2K5, EGR2, SLC1A2, RAB5A, CYP19A1, CXCL12, ACADVL, ABL1, IFI27, C3, TOP1, DGAT2, PLA2G7, ABCB11, SMC3, RARA, APOA1, HMGCR, FABP1, GNS, ADD2, TGFB1, ADAP2, GABRA4, ITGAM, MTHFD1, PRKAR2B, ARL4C, PARP4, PNN, KRT18, LPA, SFTPA2, VKORC1, CES1, EGR1, NFKBIB, TRPC5, IKBKB, APAF1, ZFP36, SLC29A3, ITGAX, ASNS, ACAT2, CASP3, LANCL1, TESK1, ENO3, MT1X, CAT, CDH1, STX11, NFE2, CHUK, GH1, PLD1, UGT1A3, SLC2A3, CDC20, AQP1, COMT, POLB, SPRY2, PICALM, CD163, MS4A7, NR1H2, NDP, NR0B2, XIAP, SLC7A11, ZDHHC21, NPC1, DHCR24, NES, DSG3, PRKDC, SCARB1, MAP3K1, KEAP1, PTGDS, AKR1C2, TNFRSF21, NAMPT, ACLY, CDKN1B, HGF, CHRNA9, RELA, PPARA, PELI1, GABRD, PIM1, TRIM16, ESR1, BTG1, BAK1, CHEK1, SOCS3, STAT4, NFE2L2, PECAM1, RELB, CTNNB1, CHRNB1, MAPK3, PGD, IL5, RAPGEF2, MGAT2, BCL2A1, FGF2, FLAD1, CCL11, SLC7A5, EAF2, IFIT1, JUN, CBR3, ST3GAL4, NKX3-1, BAZ1A, ABHD12B, FGF1, DOCK2, DAZAP1, ADAM23, IL2RB, SRSF11, SS18L2, GUCY1A1, KLF10, INPPL1, BCL2, BGLAP, MC1R, PLOD3, TXNRD1, FGF7, CYP3A4, JUND, FGF10, PLD2, AKR1A1, ERF, GSK3B, RGS19, TNF, CREBBP, SLC5A1, PON1, CAV1, INSIG1, CXCL1, RGS1, DUSP6, MX1, SRSF5, RHOA, PAFAH2, DENND5A, CASP2, PIR, DDAH1, FERRY3, CYP4Z1, HSD17B1, AKR1B10, ATP5F1B, F13A1, TAF7, CTSL, IGF1R, TIMM17A, MRPL45, RRM2B, RNPEPL1, ADM, ATP7A, PTGER2, RAD9A, PRSS23, UCK1, RB1, HCAR3, FCGR2B, PAIP2
